Paper: PMC6055359
Gene lists read by software from the paper's tables and supplementary files (Rummagene). Names were converted to human gene symbols, whatever the organism studied; row order is not kept.

Column: fimmu-09-01651.nxml--Markers
Caption: analysis of the mean fluorescence intensity (MFI), an estimation of the receptor density (Table **4**)  Expression of activated and regulatory markers as determined by the mean fluorescence intensity (MFI)CD3+CD19CD69CD4+CD103CD27CD28CD8+KLRG1NKG2PD-1
Genes (7): CD19 CD27 CD28 CD69 ITGAE KLRC1 KLRG1
